Gene lists read by software from the paper's tables and supplementary files (Rummagene). Names were converted to human gene symbols, whatever the organism studied; row order is not kept.

Genes (24): HPR, PDIA5, ITCH, CD177, CLEC4C, IFNGR1, APOF, PLAC1, NRG3, GZMA, AKR1C4, KLRG2, DEFA6, UGDH, CTSH, GSTM4, ZFYVE27, DEFA5, STATH, ERAP1, PSMA4, CLEC12A, SIGLEC11, PCDHGC3
Column: v1.xml-Table_2-Gene

Genes (36): SRSF1, LY6G6C, SPIRE2, FUBP1, PUF60, LMNA, FUS, EPHA10, FKBP15, ZNF394, EWSR1, CXCL14, EFNA3, KPNA3, UBL5, FAM161A, HNRNPA1, LMNB2, DCDC2, UTS2B, G3BP2, ZNF207, ERH, HNRNPDL, CDC20, CLSTN3, OIT3, PGR, CPSF7, LONP1, STAT1, XRCC6, DPY30, ABHD14A, TMPO, RBBP4
Column: v1.xml-Table_3-Gene

Genes (7): EPHA10, FUS, AKR1C4, CXCL14, APOF, OIT3, HPR
Column: v1.xml-Table_4-Gene

Genes (23): ERAP1, CLEC4C, NRG3, SIGLEC11, GSTM4, AKR1C4, DEFA5, UGDH, PCDHGC3, KLRG2, CLEC12A, IFNGR1, PLAC1, ZFYVE27, CTSH, DEFA6, GZMA, STATH, PSMA4, HPR, CD177, APOF, ITCH
Column: v1.xml-Table_7-Gene

Paper: PMC13704957
